Paper: PMC7529214
Source: Rummagene, which extracts columns of genes from supplementary tables. Genes are given as human symbols even where the study used another organism, and not in the table's order.

Column: pmed.1003363.s011.xlsx-S2_Table-S2_Table_List_of_primers_of_the_targeted_sequencing_panel; pmed.1003363.s013.xlsx-S4_Table-Unnamed_2
Caption: of 394 amplicons across 39 genes frequently mutated in breast cancer (see S1 and **S2**)  List of primers of the targeted sequencing panel.(XLSX)  Click here for additional data file
Genes (39): AKT1, KMT2D, NCOR1, GATA3, RUNX1, FOXA1, TP53, ESR1, PTEN, BRCA2, TBX3, CDKN1B, MAP3K1, PIK3CA, MAP2K4, BAP1, ARID1A, NF1, ARID1B, BRCA1, AKT2, RB1, CDH1, CASP8, CBFB, ERBB2, ATM, EGFR, BRAF, ARID2, SETD2, PIK3R1, APC, MED12, KRAS, KMT2C, SF3B1, ATR, CDKN2A

Column: pmed.1003363.s010.docx-0-S1_Table_Genes_represented_on_the_targeted_sequencing_panel
Caption: custom-developed panel of 394 amplicons across 39 genes frequently mutated in breast cancer (see **S1**)  Genes represented on the targeted sequencing panel.(DOCX)  Click here for additional data file
Genes (19): GATA3, ESR1, NCOR1, ARID1A, BRCA1, RB1, EGFR, MAP3K1, CASP8, PTEN, MAP2K4, ERBB2, PIK3R1, BRCA2, CDH1, ATM, PIK3CA, APC, TP53

Column: pmed.1003363.s010.docx-0-S1_Table_Genes_represented_on_the_targeted_sequencing_panel_2
Genes (19): KRAS, SF3B1, TBX3, NF1, SETD2, KMT2D, AKT2, CDKN1B, BRAF, ATR, CBFB, RUNX1, AKT1, BAP1, ARID1B, CDKN2A, ARID2, MED12, FOXA1
